Paper: PMC10635242
Gene lists read by software from the paper's tables and supplementary files (Rummagene). Names were converted to human gene symbols, whatever the organism studied; row order is not kept.

Column: nihpp-2023.10.29.23297651v1.nxml--Nearest_Coding_Gene_to_SNP
Caption: that partially defines the APOE ε4 genotype with levels of M26, M33, and M34 (**Table 1**)  CSF Module Quantitative Trait LociAPOEPBX3CYRIATAMM41MALSU1TIGD6RASGRP3SHANK3
Genes (7): CYRIA MALSU1 PBX3 RASGRP3 SHANK3 TAMM41 TIGD6

Column: media-1.xlsx-5_TMT-MS_DiffEx-Unnamed_5
Caption: CSF from 140 control and 160 AD participants by TMT-MS and SomaScan proteomic approaches (**Supplementary Tables 1**)
Genes (2101): A1BG A2M A4GALT AARS1 ABCA2 ABCA8 ABCC10 ABCC2 ABHD14A ABHD14B ABI3BP ACAA2 ACAN ACE ACHE ACO2 ACOT7 ACP2 ACP6 ACTA1 ACTB ACTBL2 ACTN4 ACTR3 ACVR1 ACVR1B ACVR2A ACYP1 ACYP2 ADA ADA2 ADAM10 ADAM11 ADAM12 ADAM15 ADAM17 ADAM22 ADAM23 ADAM28 ADAM9 ADAMDEC1 ADAMTS1 ADAMTS2 ADAMTS4 ADAMTS8 ADAMTS9 ADAMTSL2 ADAMTSL3 ADAMTSL4 ADARB1 ADCY3 ADCYAP1 ADCYAP1R1 ADD1 ADD3 ADGRB1 ADGRB2 ADGRB3 ADGRG1 ADGRL1 ADGRL2 ADGRL3 ADH1B ADH5 ADIPOQ ADIRF ADM ADPGK ADSL AEBP1 AFM AGA AGRN AGT AHCY AHNAK AHSG AHSP AIF1 AJAP1 AK1 AKAP12 AKAP5 AKR1A1 AKR1B1 ALAD ALB ALCAM ALDH1A1 ALDOA ALDOB ALDOC AMBP AMOTL2 AMPH AMY1A ANG ANGPTL1 ANGPTL2 ANGPTL4 ANGPTL7 ANK1 ANPEP ANTXR1 ANTXR2 ANXA1 ANXA2 ANXA5 ANXA6 ANXA7 AOC3 AP1B1 AP2A1 AP2A2 AP2B1 APCS APLP1 APLP2 APMAP APOA1 APOA2 APOA4 APOB APOC1 APOC3 APOC4 APOD APOE APOF APOH APOL1 APOM APP AQP1 AQP4 ARG1 ARHGAP28 ARHGDIA ARHGDIB ARL8A ARL8B ARMH4 ARPC2 ARPC4 ARPP21 ARSA ARSB ARSG ART3 ASAH1 ASGR2 ASPH ASPRV1 ASTN1 ASTN2 ATF6 ATF6B ATOX1 ATP1A1 ATP1A2 ATP1A3 ATP1B1 ATP1B2 ATP1B3 ATP5F1A ATP5F1B ATP6AP1 ATP6AP2 ATP6V1E1 ATRN ATRNL1 AXL AZGP1 B2M B3GALNT1 B3GAT1 B3GAT3 B3GNT2 B3GNT7 B3GNT8 B3GNT9 B4GALNT1 B4GALNT4 B4GALT1 B4GALT3 B4GALT4 B4GAT1 BACE1 BAMBI BASP1 BCAM BCAN BCAS1 BCHE BDNF BGLAP BGN BID BIN1 BLMH BLOC1S6 BLTP2 BLVRB BMP1 BMP6 BMP7 BMPR2 BOC BOLA2 BPGM BPNT1 BPNT2 BRINP1 BSCL2 BSG BST1 BTD BTN2A1 BTN3A2 C11orf87 C12orf76 C16orf89 C1GALT1 C1GALT1C1 C1QA C1QB C1QBP C1QC C1QL1 C1QL2 C1QTNF1 C1QTNF3 C1QTNF4 C1QTNF5 C1R C1RL C1S C1orf56 C2 C3 C4A C4B C4BPA C4BPB C5 C6 C7 C8A C8B C8G C9 CA1 CA10 CA11 CA14 CA2 CA3 CA4 CAB39 CACHD1 CACNA2D1 CACNA2D2 CACNA2D3 CACYBP CADM1 CADM2 CADM3 CADM4 CADPS CALB1 CALB2 CALCA CALM2 CALML5 CALR CALU CALY CAMK2A CAMK2B CAMK2D CAMK2G CAND1 CANT1 CANX CAP1 CAP2 CAPG CAPN1 CAPNS1 CAPS CAPZA2 CARTPT CASP14 CASP8AP2 CAST CAT CBLN1 CBLN2 CBLN3 CBLN4 CBR1 CCDC112 CCDC126 CCDC7 CCDC80 CCER2 CCK CCL14 CCL19 CCL2 CCN1 CCN2 CCN3 CCS CCT2 CCT8 CD109 CD14 CD163 CD177 CD200 CD248 CD300LF CD320 CD33 CD44 CD46 CD47 CD55 CD58 CD59 CD5L CD74 CD81 CD82 CD83 CD84 CD8A CD9 CD93 CD99 CD99L2 CDC42 CDH1 CDH10 CDH11 CDH12 CDH13 CDH15 CDH18 CDH19 CDH2 CDH20 CDH22 CDH23 CDH3 CDH4 CDH5 CDH6 CDH7 CDH8 CDH9 CDHR3 CDK14 CEL CELA2A CELSR2 CEMIP CEND1 CENPF CENPS-CORT CEP192 CEP68 CEP85 CETP CFD CFH CFHR1 CFHR2 CFHR3 CFHR4 CFHR5 CFI CFL1 CFL2 CFP CGREF1 CHAD CHADL CHFR CHGA CHGB CHI3L1 CHI3L2 CHID1 CHIT1 CHL1 CHN2 CHPF CHRD CHRDL1 CHST1 CHST10 CHST11 CHST12 CHST14 CHST15 CHST3 CHST6 CHST7 CHST8 CHSY3 CKB CKMT1A CLEC11A CLEC3B CLEC7A CLIC1 CLIC4 CLIC6 CLMP CLN5 CLSTN1 CLSTN2 CLSTN3 CLTB CLTC CLU CLUL1 CMBL CMPK1 CNDP1 CNDP2 CNNM3 CNP CNPY3 CNPY4 CNR1 CNTFR CNTN1 CNTN2 CNTN3 CNTN4 CNTN5 CNTN6 CNTNAP2 CNTNAP3 CNTNAP4 CNTNAP5 COA3 COCH COL11A1 COL11A2 COL12A1 COL14A1 COL15A1 COL16A1 COL18A1 COL1A1 COL1A2 COL21A1 COL23A1 COL28A1 COL2A1 COL3A1 COL4A1 COL4A2 COL5A1 COL5A2 COL6A1 COL6A2 COL6A3 COL8A1 COLEC10 COLEC11 COLEC12 COMP COPG2 CORO1A CORO1B CORO1C COTL1 CP CPA4 CPAMD8 CPB1 CPB2 CPD CPE CPLX2 CPM CPN1 CPN2 CPPED1 CPQ CPVL CPXM1 CPXM2 CRABP1 CRB2 CREB3L3 CREG1 CREG2 CRELD1 CRELD2 CRHBP CRIM1 CRIP2 CRIPTO3 CRISP3 CRISPLD1 CRLF1 CRMP1 CRP CRTAC1 CRTAP CRYAB CRYGD CRYM CSF1 CSF1R CSF2RA CSMD1 CSMD2 CSPG4 CSPG5 CSRP1 CST1 CST2 CST3 CST6 CST7 CSTA CSTB CTBS CTHRC1 CTSA CTSB CTSC CTSD CTSF CTSH CTSL CTSO CTSS CTSZ CTTN CUEDC2 CUTA CX3CL1 CXADR CXCL12 CXCL16 CYCS CYRIB CYTL1 CZIB DAG1 DBH DBI DBN1 DCBLD1 DCBLD2 DCC DCD DCHS1 DCN DCTN1 DDAH1 DDAH2 DDB1 DDR1 DDT DEFA1 DGCR2 DHH DIP2B DIPK1C DIPK2B DISP3 DKK3 DLD DLG4 DLK1 DLK2 DLST DMKN DNAJB2 DNAJC16 DNAJC3 DNASE1 DNASE2 DNER DNM1 DPP10 DPP3 DPP4 DPP6 DPP7 DPT DPYSL2 DPYSL3 DRAXIN DSC1 DSC2 DSC3 DSCAML1 DSG1 DSG2 DSP DSTN DTD1 DYNC1I2 DYNLL2 EBI3 ECM1 ECM2 ECRG4 EDIL3 EDN3 EDNRB EEF1A1 EEF1G EEF2 EFCAB14 EFEMP1 EFEMP2 EFHD2 EFNA1 EFNA3 EFNA5 EFNB1 EFNB2 EFNB3 EGFLAM EGFR EHBP1L1 EIF2AK1 EIF3J EIF4A1 EIF4A2 EIF4B EIF5A ELF2 ELFN2 ELN EMC10 EMILIN1 EMILIN2 EMILIN3 ENDOD1 ENO1 ENO2 ENOPH1 ENPP2 ENPP4 ENPP5 ENPP6 ENTPD4 ENTPD6 EPB41 EPB41L1 EPB41L2 EPB41L3 EPDR1 EPHA1 EPHA10 EPHA4 EPHA5 EPHA6 EPHA7 EPHB2 EPHB3 EPHB4 EPHB6 ERAP1 ERAP2 ERBB3 ERBB4 ERLEC1 ERP44 ESAM ESD ESM1 EVC2 EVI2A EXT1 EXT2 EXTL2 EXTL3 EZR F10 F11 F11R F12 F13A1 F13B F2 F5 F7 F9 FABP1 FABP3 FABP4 FABP5 FABP7 FAH FAIM2 FAM171A1 FAM174A FAM177A1 FAM20A FAM20B FAM20C FAM228A FAM234B FAM241B FAM3A FAM3B FAM3C FAP FAT1 FAT2 FAT3 FBLN1 FBLN2 FBLN5 FBLN7 FBN1 FCGBP FCGR2A FCGR3A FCGRT FCN2 FCN3 FDPS FETUB FGA FGB FGD5 FGFBP2 FGFR1 FGFR2 FGFR3 FGG FGL2 FHL1 FHOD3 FIBCD1 FIBIN FITM1 FJX1 FKBP2 FKBP4 FKRP FLG FLNA FLNC FLRT1 FLRT2 FLT3 FMOD FN1 FNDC1 FOLR1 FOLR2 FOLR3 FREM2 FRRS1L FRZB FSCN1 FSHB FSTL1 FSTL3 FSTL4 FSTL5 FTH1 FTL FUCA1 FUCA2 FURIN FUT8 FXYD6 FZD1 FZD3 FZD7 FZD8 GAA GABARAP GABARAPL2 GABBR1 GAL3ST4 GALC GALNS GALNT1 GALNT10 GALNT11 GALNT13 GALNT15 GALNT16 GALNT17 GALNT18 GALNT2 GALNT4 GALNT5 GALNT6 GALNT7 GANAB GAP43 GAPDH GART GAS1 GAS6 GASK1A GASK1B GBA1 GC GDA GDF10 GDF11 GDI1 GDI2 GFAP GFRA1 GFRA2 GFRA3 GGCT GGH GGT7 GINM1 GIPR GJA1 GLA GLB1 GLDN GLG1 GLO1 GLOD4 GLRX GLUL GM2A GMFB GNAO1 GNAS GNB1 GNPTG GNS GOLGA7B GOLIM4 GOLM1 GOLM2 GON4L GOT1 GOT2 GP1BA GPC1 GPC4 GPC5 GPC6 GPI GPIHBP1 GPLD1 GPM6A GPNMB GPR158 GPR180 GPR37 GPR37L1 GPX3 GRB2 GREM1 GREM2 GRIA1 GRIA2 GRIA3 GRIA4 GRID2 GRN GRP GSN GSR GSS GSTM2 GSTM3 GSTO1 GSTP1 GSTT2B GUCA2A GUK1 GUSB GYG1 H1-3 H1-4 H1-5 H2AX H2BC18 H2BC26 H3-3A H4C1 H6PD HABP2 HACD3 HAGH HAMP HAPLN1 HAPLN4 HAVCR2 HBA1 HBB HBD HBG1 HCN2 HCRT HDHD2 HEBP1 HEBP2 HEG1 HEPACAM HEPH HEXA HEXB HGF HGFAC HHIP HINT1 HK1 HLA-A HLA-B HLA-C HLA-DPA1 HLA-DPB1 HLA-DRA HLA-DRB1 HLA-E HMCN1 HMGB1 HMGCS1 HMGN2 HNRNPA2B1 HNRNPK HNRNPU HP HPR HPRT1 HPX HRG HRNR HROB HS3ST1 HS6ST1 HS6ST2 HS6ST3 HSP90AA1 HSP90AB1 HSP90B1 HSPA13 HSPA1B HSPA2 HSPA4 HSPA5 HSPA8 HSPA9 HSPB1 HSPD1 HSPE1 HSPG2 HTRA1 HUWE1 HYAL1 HYOU1 IARS1 ICAM1 ICAM2 ICAM5 ICOSLG IDH1 IDI1 IDS IDUA IFI30 IFI6 IFNAR2 IFNGR1 IGF1 IGF2 IGF2R IGFALS IGFBP1 IGFBP2 IGFBP3 IGFBP4 IGFBP5 IGFBP6 IGFBP7 IGFBPL1 IGLL5 IGLON5 IGSF1 IGSF21 IGSF8 IL18BP IL1RAP IL1RAPL1 IL6R IL6ST IMPA1 INA INAFM1 INHBB INSR ISLR ISLR2 ITGA7 ITGAM ITGB1 ITGB2 ITGB4 ITGB8 ITGBL1 ITIH1 ITIH2 ITIH3 ITIH4 ITIH5 ITM2A ITM2B ITM2C JAG1 JAG2 JAM2 JAM3 JAML JCHAIN JMJD8 JUP KCNE5 KCTD12 KDM5B KDR KERA KIAA0319 KIAA0319L KIAA1549L KIF1B KIRREL3 KIT KITLG KLK10 KLK11 KLK6 KLK7 KLKB1 KNG1 KRABD3 KRT1 KRT10 KRT14 KRT16 KRT17 KRT2 KRT5 KRT6A KRT6B KRT6C KRT77 KRT80 KRT82 KRT9 L1CAM LAIR1 LALBA LAMA2 LAMA4 LAMA5 LAMB1 LAMB2 LAMC1 LAMC3 LAMP1 LAMP2 LAMP5 LARGE1 LASP1 LAYN LBP LCAT LCN2 LCP1 LDHA LDHB LDLR LEAP2 LECT2 LENG8 LFNG LGALS1 LGALS3 LGALS3BP LGI1 LGMN LHPP LILRA2 LILRB4 LINGO1 LINGO3 LIPA LITAF LMAN1 LMAN2 LMNA LMNB1 LNPEP LOC102723407 LOC102724023 LOXL1 LPA LPL LRFN2 LRFN5 LRG1 LRIG1 LRIG2 LRP1 LRP11 LRP1B LRP2 LRP4 LRP8 LRPAP1 LRRC27 LRRC4 LRRC4B LRRC4C LRRN1 LRRTM2 LRTM2 LSAMP LSR LTA4H LTBP1 LTBP2 LTBP3 LTBP4 LTBR LTF LUM LUZP2 LXN LY6D LY6H LY75 LY86 LY96 LYNX1 LYPD1 LYPD6 LYVE1 LYZ MACO1 MAFF MAG MAMDC2 MAN1A1 MAN1A2 MAN1B1 MAN1C1 MAN2A1 MAN2A2 MAN2B1 MAN2B2 MANBA MANEA MANEAL MANF MANSC1 MAP1B MAP2 MAP4 MAPK1 MAPK3 MAPRE1 MAPT MARCKS MARCKSL1 MARCO MASP1 MASP2 MAT2A MAT2B MATN2 MATN3 MB MBL2 MBP MCAM MCFD2 MDGA1 MDGA2 MDH1 MDH2 MDK ME1 MEGF10 MEGF11 MEGF8 MEGF9 MELTF MEPE MERTK MESD MET METRN METRNL MFAP4 MFAP5 MFGE8 MFNG MFRP MGAT1 MGAT2 MGAT3 MGAT4B MGAT5 MGAT5B MGP MIA MIA3 MIF MIGA2 MILR1 MINPP1 MLEC MMP14 MMP15 MMP16 MMP17 MMP2 MMP24 MMP28 MMP3 MMRN2 MOG MOXD1 MPI MPST MPZ MRC1 MRC2 MSLN MSN MST1 MSTN MT1F MT1X MT3 MTIF3 MTPN MUC5B MXRA7 MXRA8 MYDGF MYH10 MYH11 MYH9 MYL6 MYLK MYO19 MYOC MYRF NAGA NAGLU NAGPA NALF1 NAPA NAXD NAXE NBL1 NCAM1 NCAM2 NCAN NCMAP NCR3LG1 NCSTN NDRG2 NDRG4 NDST1 NECTIN1 NECTIN2 NECTIN3 NEDD8-MDP1 NEFL NEFM NEGR1 NELL1 NELL2 NENF NEO1 NETO1 NEU1 NFASC NGFR NHERF1 NHLRC3 NICOL1 NID1 NID2 NIF3L1 NINL NLGN1 NLGN2 NLGN3 NLGN4X NME1-NME2 NME3 NOMO2 NOP56 NOTCH1 NOTCH2 NOTCH3 NPC1 NPC2 NPDC1 NPEPPS NPM1 NPNT NPPC NPTN NPTX1 NPTX2 NPTXR NPW NPY NQO2 NRCAM NRG3 NRGN NRN1 NRN1L NRP1 NRP2 NRSN2 NRXN1 NRXN2 NRXN3 NSF NSFL1C NSG1 NSG2 NT5E NTM NTNG1 NTNG2 NTRK2 NTRK3 NUCB1 NUCB2 NUCLEOLIN NUDC NUDT5 NUTF2 NXPH1 NXPH3 NXPH4 OAF OBSCN OGN OLFM1 OLFM2 OLFM3 OLFML1 OLFML2A OLFML2B OLFML3 OMD OMG OPALIN OPCML OPTN ORM1 ORM2 OS9 OSCAR OSMR OSTM1 OSTN OTUB1 OXT P4HB PACSIN1 PALM PAM PAMR1 PAPLN PAPPA2 PARK7 PBXIP1 PCBP1 PCDH1 PCDH10 PCDH17 PCDH18 PCDH19 PCDH7 PCDH8 PCDH9 PCDHA9 PCDHAC2 PCDHB10 PCDHB14 PCDHB16 PCDHGA4 PCDHGA5 PCDHGA9 PCDHGB5 PCDHGB7 PCDHGC3 PCDHGC5 PCLO PCMT1 PCOLCE PCP4 PCP4L1 PCSK1 PCSK1N PCSK2 PCSK6 PCSK9 PCYOX1 PDCD5 PDCD6IP PDE4DIP PDGFA PDGFB PDGFD PDGFRA PDGFRB PDGFRL PDIA2 PDIA3 PDIA4 PDIA6 PDXP PDYN PEA15 PEAR1 PEBP1 PEBP4 PEDS1-UBE2V1 PEF1 PENK PEPD PF4 PFN1 PFN2 PGAM1 PGD PGF PGK1 PGLS PGLYRP2 PGM1 PGRMC1 PHB1 PHB2 PHPT1 PI16 PIANP PIGR PIK3IP1 PILRA PITHD1 PITPNA PKDCC PKIA PKM PLA2G15 PLA2G7 PLAUR PLBD2 PLD3 PLD4 PLD5 PLEC PLEKHB1 PLEKHB2 PLG PLOD1 PLOD2 PLOD3 PLPBP PLPP7 PLRG1 PLS3 PLTP PLXDC1 PLXDC2 PLXNA1 PLXNA2 PLXNA4 PLXNB1 PLXNB2 PLXNB3 PLXNC1 PLXND1 PMCH PNOC PNP PODN PODXL PODXL2 POFUT4 POMGNT1 PON1 PON2 POSTN PPBP PPFIBP1 PPIA PPIB PPIC PPM1L PPP1R7 PPP2CA PPP2R1A PPP3CA PPP3R1 PPP5C PPT1 PRAP1 PRCP PRDX1 PRDX2 PRDX3 PRDX5 PRDX6 PRELP PREP PRG2 PRG4 PRKAR1A PRKAR1B PRKCSH PRL PRND PRNP PROC PROCR PROS1 PROZ PRRG1 PRRT1 PRRT2 PRRT3 PRSS1 PRSS23 PRSS8 PSAP PSAT1 PSMA1 PSMA2 PSMA3 PSMA4 PSMA5 PSMA6 PSMA7 PSMB1 PSMB2 PSMB3 PSMB4 PSMB6 PSMB7 PSMC5 PSMD9 PSME1 PSME2 PTGDS PTGES3 PTGR1 PTHLH PTK7 PTMS PTN PTPA PTPRB PTPRC PTPRD PTPRF PTPRG PTPRJ PTPRK PTPRM PTPRN PTPRN2 PTPRR PTPRS PTPRT PTPRU PTPRZ1 PTTG1IP PVALB PVR PXDN PYCARD PYGB PZP QDPR QPCT QSOX1 QSOX2 RAB10 RAB11B RAB14 RAB1A RAB2A RAB4A RAB4B RAB5A RAB5C RAB6B RAC1 RAD23A RAD23B RAN RANBP1 RAP1B RAP2A RARRES1 RARRES2 RBM23 RBP1 RBP3 RBP4 RCN1 RCN2 RDX RECK REG1A REG3A RELN RELT REV3L REXO2 RFNG RGMA RGMB RGN RGS10 RIDA RIN2 RMDN1 RMDN2 RMDN3 RNASE1 RNASE2 RNASE3 RNASE4 RNASE6 RNASEL RNASET2 RNF13 RNF130 RNF150 RNF167 RNH1 RNPEP ROBO1 ROBO2 ROBO4 ROR1 RORA RPH3A RPS25 RPSA RTBDN RTN1 RTN4 RTN4R RTN4RL1 RTN4RL2 RUFY2 RXYLT1 S100A1 S100A11 S100A13 S100A4 S100A6 S100A7 S100A8 S100A9 S100B S1PR1 SAA1 SAA2 SAA2-SAA4 SAE1 SARAF SBSN SBSPON SCAMP1 SCARF1 SCG2 SCG3 SCG5 SCGB1A1 SCN1B SCN2B SCN3B SCN4B SCPEP1 SCRG1 SCRN1 SCUBE1 SCUBE2 SDC2 SDC4 SDCBP SDF4 SDK1 SEL1L SELENBP1 SELENOM SELENOP SELL SEMA3A SEMA3B SEMA3C SEMA3D SEMA3E SEMA3F SEMA3G SEMA4A SEMA4B SEMA4C SEMA4D SEMA5A SEMA6A SEMA6B SEMA6C SEMA6D SEMA7A SENP1 SEPTIN7 SERPINA1 SERPINA10 SERPINA3 SERPINA4 SERPINA5 SERPINA6 SERPINA7 SERPINB1 SERPINB6 SERPINB9 SERPINC1 SERPIND1 SERPINE1 SERPINE2 SERPINF1 SERPINF2 SERPING1 SERPINI1 SERPINI2 SEZ6 SEZ6L SEZ6L2 SF3A1 SFRP1 SFRP2 SFRP4 SGCE SGPP2 SH3BGRL SH3BGRL3 SHBG SHH SHISA4 SHISA5 SHISA6 SHISA7 SHISA8 SHISA9 SHROOM3 SIAE SIGLEC14 SIGLEC9 SIL1 SIRPA SIRPB1 SKP1 SLC12A2 SLC12A5 SLC1A2 SLC1A3 SLC24A2 SLC24A4 SLC25A6 SLC2A1 SLC38A10 SLC38A6 SLC39A10 SLC39A12 SLC39A6 SLC3A2 SLC4A1 SLC5A5 SLC6A1 SLIT1 SLIT2 SLIT3 SLITRK1 SLITRK2 SLITRK3 SLITRK4 SLITRK5 SLITRK6 SLPI SMOC1 SMOX SMPD1 SMPDL3A SMPDL3B SNAP25 SNCA SNCB SNCG SNED1 SNX12 SOD1 SOD2 SOD3 SORCS1 SORCS2 SORCS3 SORL1 SORT1 SOWAHC SPARC SPARCL1 SPEN SPESP1 SPINK1 SPINK5 SPINK6 SPINT1 SPINT2 SPOCK1 SPOCK2 SPOCK3 SPON1 SPON2 SPP1 SPRING1 SPRN SPTA1 SPTAN1 SPTB SPTBN1 SQSTM1 SRGN SRPX SSB SSC5D SST ST13 ST3GAL6 ST6GAL1 ST6GAL2 ST6GALNAC1 ST6GALNAC5 ST8SIA3 ST8SIA5 STAB1 STC1 STC2 STIP1 STMN1 STMN3 STMN4 STX12 STX1A STX1B STX7 STX8 STYK1 SUCO SUGT1 SULF1 SULF2 SUMF1 SUMF2 SUMO3 SUSD5 SV2A SV2C SVEP1 SVIP SYN1 SYNJ2BP-COX16 SYT1 SYT2 SYT3 SYT7 TAAR9 TAC1 TAC3 TAFA1 TAFA2 TAFA5 TAGLN TAGLN2 TAGLN3 TALDO1 TAX1BP1 TBC1D30 TBCA TBCB TCN1 TCN2 TCP1 TECTA TENM1 TENM2 TENM3 TENM4 TF TFAP4 TFF3 TFG TFPI TFRC TGFB1 TGFB2 TGFBI TGFBR1 TGFBR2 TGFBR3 TGM2 TGOLN2 THBS1 THBS2 THBS3 THBS4 THOP1 THSD4 THSD7A THY1 TIAM1 TIE1 TIMP1 TIMP2 TIMP3 TIMP4 TINAGL1 TKT TLL1 TLN1 TM9SF3 TMED2 TMED3 TMED4 TMED7 TMEFF1 TMEFF2 TMEM108 TMEM130 TMEM132A TMEM132B TMEM132C TMEM132D TMEM132E TMEM178A TMEM248 TMEM25 TMEM59 TMEM59L TMEM9B TMPRSS5 TMSB15A TMSB4X TNC TNFRSF11B TNFRSF12A TNFRSF14 TNFRSF19 TNFRSF1A TNFRSF21 TNFRSF6B TNFSF12 TNFSF13B TNFSF8 TNR TNXB TOLLIP TOMM22 TPBG TPI1 TPM1 TPM2 TPM4 TPP1 TPPP2 TPPP3 TPST1 TPT1 TRA2B TRH TRHDE TRIL TRPC5 TTR TUBA1A TUBA4A TUBB TUBB2A TUBB2B TUBB3 TUBB4B TWF2 TWSG1 TXN TXNDC12 TXNDC17 TXNDC5 TXNRD1 TYRO3 UAP1 UBA1 UBC UBE2L3 UBE2N UBE2V2 UBL3 UBQLN2 UCHL1 UFM1 UGGT1 UGP2 ULBP2 UNC5A UNC5B UNC5C UNC5D UQCC4 USP14 VAMP2 VAPA VASN VAT1L VCAM1 VCAN VCL VCP VDAC1 VEGFA VEGFC VEGFD VGF VIM VIP VIT VLDLR VMO1 VNN1 VSIG4 VSNL1 VSTM2A VSTM2B VSTM2L VTN VWA1 VWA7 VWC2 VWC2L VWF WARS1 WBP2 WDR1 WFDC1 WFDC2 WFIKKN2 WNT5B WRAP73 WSCD1 WSCD2 XPNPEP1 XXYLT1 XYLT1 XYLT2 YIPF3 YKT6 YME1L1 YWHAB YWHAE YWHAG YWHAH YWHAQ YWHAZ ZBED1 ZMYND11 ZNF800 ZNHIT6 ZP2

Column: media-1.xlsx-9_Serum-CSF_Module_Overlap-Unnamed_15
Caption: CSF from 140 control and 160 AD participants by TMT-MS and SomaScan proteomic approaches (**Supplementary Tables 1**)
Genes (10): CAMK2A ENTREP1 ERBB3 GOT1 IGSF8 MEGF10 RNF13 SRXN1 TMEM132B TYRO3
